Paper: PMC10185548 (part 1 of 3)
Gene lists read by software from the paper's tables and supplementary files (Rummagene). Names were converted to human gene symbols, whatever the organism studied; row order is not kept.

Column: 42003_2023_4791_MOESM10_ESM.xlsx-Sheet1-MAYO_10_Targets; 42003_2023_4791_MOESM10_ESM.xlsx-Sheet1-geneSymbol; 42003_2023_4791_MOESM11_ESM.xlsx-Sheet1-ROSMAP_10_Targets; 42003_2023_4791_MOESM11_ESM.xlsx-Sheet1-geneSymbol
Caption: 10 targets with our DE and cis-eQTL analyses in MAYO and ROSMAP (Supplementary Data **8**)  Supplementary Data 8
Genes (10): ATP1B1, DCAF12, FIBP, JMJD6, NDRG4, NSF, NUDT2, RBM4, STXBP1, YWHAZ

Column: 42003_2023_4791_MOESM14_ESM.xlsx-Astrocyte-Symbol
Caption: First, multi-gene biomarkers derived from various scRNAseq studies in control human brains54–58 (Supplementary Data **12**)  Supplementary Data 12
Genes (287): AASS, ABCB9, ABCD2, ACADVL, ACOT11, ACSBG1, ACSL3, ACSL6, ACSS1, ACSS2, ADCY2, ADCYAP1R1, ADD3, ADGRV1, ADK, AGL, AGPAT3, AGPAT5, AGT, AHCYL1, AIFM2, AIFM3, AK3, AKT2, ALDH1L1, ALDH7A1, ALDOC, ALPK1, AMER2, AMPD3, AMT, AQP4, ARHGEF10L, ASPG, ATL2, ATOH8, ATP13A4, BAALC, BMP7, BMPR1A, BMPR1B, BTBD17, C16orf89, CA5B, CA8, CAPN2, CBR3, CBS, CECR2, CHRDL1, CHST11, CHST2, CKB, CLDN10, CLU, CLYBL, CMBL, CNTFR, COL16A1, CPE, CRY2, CSPG5, CTH, CTNNBIP1, CYBRD1, CYP4F12, CYP4V2, CYP7B1, DAG1, DBX2, DHRS4, DHRS7, DIO2, DTNA, DTX1, DZIP1L, EDNRB, EGFR, ELMO2, ELOVL2, ENTPD2, EPHX2, ETNPPL, EXOC3L4, EYA1, F3, FABP7, FAM107A, FAM161B, FAM181A, FAM184A, FARP1, FBRSL1, FBXO2, FGFBP3, FGFR1, FGFR2, FGFR3, FHIT, FJX1, FMN2, FMO1, FREM2, FRMPD1, FZD10, FZD8, FZD9, GABBR1, GABBR2, GABRG1, GALNT4, GDPD2, GFAP, GJA1, GJB6, GLDC, GLI2, GLI3, GLIS3, GLUD1, GM2A, GPAM, GPC2, GPC6, GPR19, GPR37L1, GRHL1, GRIA2, GRM3, GUCY2D, GYS1, H2BC15, HADHB, HAPLN1, HDAC8, HEPH, HEY1, HGF, HIF3A, HSD11B1, HTRA1, IGDCC4, IGFBP2, IL18, IL33, ISOC2, ITGA6, ITGA7, ITGB4, ITIH3, IVD, KCNG4, KCNN3, KIAA1755, KIFC1, L2HGDH, LCAT, LGI4, LGR4, LPCAT3, LRIG1, LRP10, LRP4, LRRC2, LRRC8A, LSAMP, LUZP2, LXN, MAPKAPK3, MFAP3L, MFGE8, MGST1, MLC1, MPV17L2, NADK2, NAT8, NCAN, NCKAP5, NPHS1, NTSR2, NWD1, OAT, OTX1, PAG1, PAQR6, PAQR7, PAQR8, PCDHGC3, PCED1B, PDGFRL, PELI2, PGM2, PHKG1, PLA2G3, PLA2G7, PLCD4, PLXNB1, POLR3H, PPP1R14B, PPP1R3C, PPP1R3D, PPP1R3G, PRKD1, PROCA1, PRODH, PTCH1, PTPRZ1, PTX3, RAB34, RANBP3L, RASA2, RB1, RBM20, RCN2, RELT, RGMA, RGS20, RLBP1, RNF180, RNF43, ROM1, S1PR1, SCARA3, SCG3, SDC4, SDSL, SESN3, SFXN5, SKIDA1, SLC12A9, SLC13A3, SLC14A1, SLC18B1, SLC1A4, SLC25A18, SLC25A20, SLC25A33, SLC26A6, SLC27A1, SLC30A10, SLC36A2, SLC39A12, SLC46A1, SLC4A4, SLC6A11, SLC7A11, SLCO1C1, SLITRK2, SNTA1, SORCS2, SOX9, SPARCL1, SPIRE1, SPRY2, SPRY4, SRC, STARD6, SYCP2, TFCP2L1, THBS4, TIMP3, TLCD5, TM7SF2, TMEM129, TMEM218, TMIE, TNC, TNFRSF19, TPRKB, TRIM66, TRPS1, TTYH1, TXNDC5, UBIAD1, UGP2, USP43, USP51, UTP14C, VCAM1, VEGFA, WASF3, XPR1, ZDHHC18, ZMPSTE24, ZNF219, ZNF687, ZNRF3

Column: 42003_2023_4791_MOESM14_ESM.xlsx-Astrocyte-EnsembleID
Caption: First, multi-gene biomarkers derived from various scRNAseq studies in control human brains54–58 (Supplementary Data **12**)  Supplementary Data 12
Genes (289): AASS, ABCB9, ABCD2, ACADVL, ACOT11, ACSBG1, ACSL3, ACSL6, ACSS1, ACSS2, ADCY2, ADCYAP1R1, ADD3, ADGRV1, ADK, AGL, AGPAT3, AGPAT5, AGXT, AHCYL1, AIFM2, AIFM3, AK4, AKT2, ALDH1L1, ALDH7A1, ALDOC, ALPK1, AMER2, AMPD3, AMT, AQP4, ARHGEF10L, ASPG, ATL2, ATOH8, ATP13A4, BAALC, BMP7, BMPR1A, BMPR1B, BTBD17, C16orf89, CA5B, CA8, CAPN2, CBR3, CBS, CECR2, CHRDL1, CHST11, CHST2, CKB, CLDN10, CLU, CLYBL, CMBL, CNTFR, COL16A1, CPE, CRY2, CSPG5, CTNNBIP1, CYBRD1, CYP4F12, CYP4V2, CYP7B1, DAG1, DBX2, DHRS4, DHRS7, DIO2, DTNA, DTX1, DZIP1L, EDNRB, EGFR, ELMO2, ELOVL2, ENTPD2, EPHX2, ETNPPL, EXOC3L4, EYA1, F3, FABP7, FAM107A, FAM161B, FAM181A, FAM184A, FARP1, FBRSL1, FBXO2, FGFBP3, FGFR1, FGFR2, FGFR3, FHIT, FJX1, FMN2, FMO1, FREM2, FRMPD1, FZD10, FZD8, FZD9, GABBR1, GABBR2, GABRG1, GALNT4, GDPD2, GFAP, GJA1, GJB6, GLDC, GLI2, GLI3, GLIS3, GLUD1, GM2A, GPAM, GPC2, GPC6, GPR19, GPR37L1, GRHL1, GRIA2, GRM3, GUCY2D, GYS1, H2BC15, HADHB, HAPLN1, HDAC8, HEPH, HEY1, HIF3A, HSD11B1, HTRA1, IGDCC4, IGFBP2, IL18, IL33, ISOC2, ITGA6, ITGA7, ITGB4, ITIH3, IVD, KCNG4, KCNN3, KIAA1755, KIFC1, L2HGDH, LCAT, LGI4, LGR4, LOC102724560, LPCAT3, LRIG1, LRP10, LRP4, LRRC2, LRRC8A, LSAMP, LUZP2, LXN, MAPKAPK3, MARCHF2, MFAP3L, MFGE8, MGST1, MLC1, MPV17L2, NADK2, NAT8, NCAN, NCKAP5, NPHS1, NTSR2, NWD1, OAT, OTX1, PAG1, PAQR6, PAQR7, PAQR8, PCDHGC3, PCED1B, PDGFRL, PELI2, PGM2, PHKG1, PLA2G3, PLA2G7, PLCD4, PLXNB1, POLR3H, PPP1R14B, PPP1R3C, PPP1R3D, PPP1R3G, PRKD1, PROCA1, PRODH, PTCH1, PTPRZ1, PTX3, RAB34, RANBP3L, RASA2, RB1, RBM20, RCN2, RELT, RGMA, RGS20, RLBP1, RNF180, RNF43, ROM1, S1PR1, SCARA3, SDC4, SDSL, SESN3, SFXN5, SGCG, SKIDA1, SLC12A9, SLC13A3, SLC14A1, SLC18B1, SLC1A4, SLC25A18, SLC25A20, SLC25A33, SLC26A6, SLC27A1, SLC30A10, SLC36A2, SLC39A12, SLC46A1, SLC4A4, SLC6A11, SLC7A11, SLCO1C1, SLITRK2, SNTA1, SORCS2, SOS1, SOX9, SPARCL1, SPIRE1, SPRY2, SPRY4, SRC, STARD6, SYCP2, TFCP2L1, THBS4, TIMP3, TLCD5, TM7SF2, TMEM129, TMEM218, TMIE, TNC, TNFRSF19, TPRKB, TRIM66, TRPS1, TTYH1, TXNDC5, UBIAD1, UGP2, USP43, USP51, UTP14C, VCAM1, VEGFA, VSIG2, WASF3, XPR1, ZDHHC18, ZMPSTE24, ZNF219, ZNF687, ZNRF3

Column: 42003_2023_4791_MOESM14_ESM.xlsx-Astrocyte-HGNCID
Caption: First, multi-gene biomarkers derived from various scRNAseq studies in control human brains54–58 (Supplementary Data **12**)  Supplementary Data 12
Genes (288): AASS, ABCB9, ABCD2, ACADVL, ACOT11, ACSBG1, ACSL3, ACSL6, ACSS1, ACSS2, ADCY2, ADCYAP1R1, ADD3, ADGRV1, ADK, AGL, AGPAT3, AGPAT5, AGXT, AHCYL1, AIFM2, AIFM3, AK4, AKT2, ALDH1L1, ALDH7A1, ALDOC, ALPK1, AMER2, AMPD3, AMT, AQP4, ARHGEF10L, ASPG, ATL2, ATOH8, ATP13A4, BAALC, BMP7, BMPR1A, BMPR1B, BTBD17, C16orf89, CA5B, CA8, CAPN2, CBR3, CBS, CECR2, CHRDL1, CHST11, CHST2, CKB, CLDN10, CLU, CLYBL, CMBL, CNTFR, COL16A1, CPE, CRY2, CSPG5, CTNNBIP1, CYBRD1, CYP4F12, CYP4V2, CYP7B1, DAG1, DBX2, DHRS4, DHRS7, DIO2, DTNA, DTX1, DZIP1L, EDNRB, EGFR, ELMO2, ELOVL2, ENTPD2, EPHX2, ETNPPL, EXOC3L4, EYA1, F3, FABP7, FAM107A, FAM161B, FAM181A, FAM184A, FARP1, FBRSL1, FBXO2, FGFBP3, FGFR1, FGFR2, FGFR3, FHIT, FJX1, FMN2, FMO1, FREM2, FRMPD1, FZD10, FZD8, FZD9, GABBR1, GABBR2, GABRG1, GALNT4, GDPD2, GFAP, GJA1, GJB6, GLDC, GLI2, GLI3, GLIS3, GLUD1, GM2A, GPAM, GPC2, GPC6, GPR19, GPR37L1, GRHL1, GRIA2, GRM3, GUCY2D, GYS1, H2BC15, HADHB, HAPLN1, HDAC8, HEPH, HEY1, HIF3A, HSD11B1, HTRA1, IGDCC4, IGFBP2, IL18, IL33, ISOC2, ITGA6, ITGA7, ITGB4, ITIH3, IVD, KCNG4, KCNN3, KIAA1755, KIFC1, L2HGDH, LCAT, LGI4, LGR4, LPCAT3, LRIG1, LRP10, LRP4, LRRC2, LRRC8A, LSAMP, LUZP2, LXN, MAPKAPK3, MARCHF2, MFAP3L, MFGE8, MGST1, MLC1, MPV17L2, NADK2, NAT8, NCAN, NCKAP5, NPHS1, NTSR2, NWD1, OAT, OTX1, PAG1, PAQR6, PAQR7, PAQR8, PCDHGC3, PCED1B, PDGFRL, PELI2, PGM2, PHKG1, PLA2G3, PLA2G7, PLCD4, PLXNB1, POLR3H, PPP1R14B, PPP1R3C, PPP1R3D, PPP1R3G, PRKD1, PROCA1, PRODH, PTCH1, PTPRZ1, PTX3, RAB34, RANBP3L, RASA2, RB1, RBM20, RCN2, RELT, RGMA, RGS20, RLBP1, RNF180, RNF43, ROM1, S1PR1, SCARA3, SDC4, SDSL, SESN3, SFXN5, SGCG, SKIDA1, SLC12A9, SLC13A3, SLC14A1, SLC18B1, SLC1A4, SLC25A18, SLC25A20, SLC25A33, SLC26A6, SLC27A1, SLC30A10, SLC36A2, SLC39A12, SLC46A1, SLC4A4, SLC6A11, SLC7A11, SLCO1C1, SLITRK2, SNTA1, SORCS2, SOS1, SOX9, SPARCL1, SPIRE1, SPRY2, SPRY4, SRC, STARD6, SYCP2, TFCP2L1, THBS4, TIMP3, TLCD5, TM7SF2, TMEM129, TMEM218, TMIE, TNC, TNFRSF19, TPRKB, TRIM66, TRPS1, TTYH1, TXNDC5, UBIAD1, UGP2, USP43, USP51, UTP14C, VCAM1, VEGFA, VSIG2, WASF3, XPR1, ZDHHC18, ZMPSTE24, ZNF219, ZNF687, ZNRF3

Column: 42003_2023_4791_MOESM14_ESM.xlsx-Endothelial-Symbol
Caption: First, multi-gene biomarkers derived from various scRNAseq studies in control human brains54–58 (Supplementary Data **12**)  Supplementary Data 12
Genes (357): A2M, ABCB1, ABCC6, ABCC9, ABHD2, ABLIM1, ACACB, ACER2, ACIN1, ACKR2, ACVRL1, ADAM10, ADAMTS10, ADCY4, ADGRF5, ADGRL4, AKAP13, ALAS1, ANGPTL4, ANKRD23, ANKRD37, ANXA1, APBB2, APCDD1, APLN, APLNR, APOLD1, ARHGAP27, ARHGEF15, ARHGEF5, ARL4A, ASB4, ATP11C, AXIN2, B3GNT2, B4GALT4, BAG3, BCL6B, BSG, BTBD7, C16orf89, C1orf115, C1orf54, CA4, CARD10, CASP7, CAV1, CAVIN1, CAVIN2, CCDC125, CCDC141, CCHCR1, CCM2L, CD2AP, CD34, CD40, CD59, CDC42EP3, CDH5, CDKN2B, CEBPD, CEP85L, CHD5, CHRNB1, CLDN5, CLEC1A, CLIC5, CMTM8, CNOT6L, COL4A1, COLGALT2, CR1L, CRLF2, CTHRC1, CTNNB1, CTSW, CXCL12, CXCR4, CYYR1, DACH1, DCUN1D3, DEGS2, DENND3, DISP1, DKK2, DOK4, DUSP11, EAF1, ECE1, EDN1, EDN3, EFR3B, EGFL7, EGFL8, EMCN, ENG, EOGT, EPHB4, ERAP1, ERG, ESAM, ETS2, ETV6, EXOC3L1, FAM114A1, FBLN2, FBLN5, FBXL7, FCGRT, FGD5, FLNB, FLT1, FLT4, FN1, FOXC1, FOXF2, FOXL2, FOXQ1, FYCO1, FZD6, GABPB1, GATA2, GIMAP1-GIMAP5, GIMAP4, GIMAP8, GNG11, GOLIM4, GPCPD1, GPR4, GPX7, GRK5, H4C2, HBB, HEG1, HILPDA, HIPK3, HLA-A, HMBOX1, HMCN1, HMGCS2, HSPA12B, HTRA3, ICAM1, ICAM2, IER5L, IFI27, IFIT1B, IFITM1, IFNAR1, IGF1R, IGFBP3, IGFBP7, IL1R1, IL2RG, IL6, INPP1, INSR, IRF9, ISYNA1, ITGA1, ITIH5, ITM2A, ITPR3, ITPRIP, KANK3, KANK4, KCNE3, KCNQ1, KCP, KCTD10, KDR, KIF23, KIF26A, KIF5B, KITLG, KLF11, KLF3, KLHL5, LAMA4, LAMB1, LATS2, LAYN, LEF1, LMBR1L, LNX2, LRCH1, LRRC8C, LSR, LTBP4, LUZP1, LY75, MACF1, MAN2A1, MAOA, MAP3K3, MAP4K2, MECOM, MEGF6, MEOX1, MICB, MIDN, MKNK2, MMRN2, MNMIP1, MOSPD1, MSX1, MXD4, MYCT1, MYL12A, N4BP3, NAMPT, NASP, NIBAN1, NMI, NOMO1, NOMO2, NOMO3, NOSTRIN, NOXO1, PABPC1, PALMD, PCDH1, PCDH12, PEAR1, PECAM1, PELO, PGGT1B, PGLYRP1, PGM1, PGM5, PIEZO2, PIK3R6, PIR, PKD2, PKN3, PLP2, PLTP, PLXND1, POLK, POLL, PPFIBP1, PRKD2, PRND, PROM1, PROSER2, PTGIS, PTPN12, PTPRB, PTPRG, PTPRR, RAI14, RAMP2, RAPGEF4, RASIP1, RBL1, RECK, RGL2, RHBDL2, ROBO4, RPL11, RPL23, RPL27, RPL38, RPL9, RPS18, RPS19, RPS26, RPS6, RRP8, SBNO2, SCARB1, SCARF1, SCUBE2, SEMA7A, SERPINB9, SGMS1, SGPP2, SH2D3C, SH3GLB1, SHE, SHROOM1, SIGIRR, SIPA1L2, SLC16A1, SLC16A4, SLC19A3, SLC22A8, SLC25A24, SLC30A1, SLC35F2, SLC38A5, SLC3A2, SLC66A2, SLC6A20, SLC6A6, SLC7A1, SLC7A5, SLCO5A1, SMAD1, SMC4, SMPDL3A, SMURF2, SNAI2, SOX17, SOX18, SOX4, SOX7, SP1, SPARC, SPOCK2, SPTBN1, SRGAP1, ST6GALNAC2, ST8SIA4, STAP2, STARD4, STAT1, STK38, STRA6, STT3A, SVIL, TAP1, TAPBPL, TBC1D2, TBX3, TCF3, TDRP, TEAD2, TEK, TES, TFRC, TGM2, TIE1, TIMELESS, TJP1, TM4SF1, TMEM184B, TMEM252, TMEM88, TMOD3, TNFSF10, TPD52L1, TPK1, TSPAN18, TTC32, TTR, UNC45B, USHBP1, USP18, VEGFC, VGLL4, VSIG10, VWA1, WFDC1, ZAP70, ZFP69, ZIC3

Column: 42003_2023_4791_MOESM14_ESM.xlsx-Endothelial-EnsembleID
Caption: First, multi-gene biomarkers derived from various scRNAseq studies in control human brains54–58 (Supplementary Data **12**)  Supplementary Data 12
Genes (354): A2M, ABCB1, ABCC6, ABCC9, ABHD2, ABLIM1, ACACB, ACER2, ACIN1, ACKR2, ACVRL1, ADAM10, ADAMTS10, ADCY4, ADGRF5, ADGRL4, AKAP13, ALAS1, ANGPTL4, ANKRD23, ANKRD37, ANXA1, APBB2, APCDD1, APLN, APLNR, APOLD1, ARHGAP27, ARHGEF15, ARHGEF5, ARL4A, ASB4, ATP11C, AXIN2, B3GNT2, B4GALT4, BAG3, BCL6B, BSG, BTBD7, C16orf89, C1orf115, C1orf54, CA4, CARD10, CASP7, CAV1, CAVIN1, CAVIN2, CCDC125, CCDC141, CCHCR1, CCM2L, CD2AP, CD34, CD40, CD59, CDC42EP3, CDH5, CDKN2B, CEBPD, CEP85L, CHRNB1, CLDN5, CLEC1A, CLIC6, CMTM8, CNOT6L, COL4A1, COLGALT2, CR1L, CRLF2, CTHRC1, CTNNB1, CTSW, CXCL12, CXCR4, CYYR1, DACH1, DCUN1D3, DEGS2, DENND3, DISP1, DKK2, DOK4, DUSP11, ECE1, EDN1, EDN3, EFR3B, EGFL7, EGFL8, EMCN, ENG, EOGT, EPHB4, ERAP1, ERG, ESAM, ETS2, ETV6, EXOC3L1, FAM114A1, FBLN2, FBLN5, FBXL7, FCGRT, FGD5, FLNB, FLT1, FLT4, FN1, FOXC1, FOXF2, FOXL2, FOXQ1, FYCO1, FZD6, GABPB1, GATA2, GET1, GIMAP1-GIMAP5, GIMAP4, GIMAP8, GNG11, GOLIM4, GPCPD1, GPR4, GPX7, GRK5, H4C2, HBB, HEG1, HILPDA, HIPK3, HLA-A, HMBOX1, HMCN1, HMGCS2, HSPA12B, HTRA3, ICAM1, ICAM2, IER5L, IFI27, IFIT1B, IFITM1, IFNAR1, IGF1R, IGFBP3, IGFBP7, IL1R1, IL2RG, IL6, INPP1, INSR, IRF9, ISYNA1, ITGA1, ITIH5, ITM2A, ITPR3, ITPRIP, KANK3, KANK4, KCNE3, KCNQ1, KCP, KCTD10, KDR, KIF23, KIF26A, KIF5B, KITLG, KLF11, KLF3, KLHL5, LAMA4, LAMB1, LATS2, LAYN, LEF1, LMBR1L, LNX2, LRCH1, LRRC8C, LSR, LTBP4, LUZP1, LY75, MAN2A1, MAOA, MAP3K3, MAP4K2, MECOM, MEGF6, MEOX1, MICB, MIDN, MKNK2, MMRN2, MNMIP1, MOSPD1, MSX1, MXD4, MYCT1, MYL12A, N4BP3, NAMPT, NASP, NIBAN1, NMI, NOMO1, NOMO3, NOSTRIN, NOXO1, PABPC1, PALMD, PCDH1, PCDH12, PEAR1, PECAM1, PELO, PGGT1B, PGLYRP1, PGM1, PGM5, PIEZO2, PIK3R6, PIR, PKN3, PLP2, PLTP, PLXND1, POLL, PPFIBP1, PRKD2, PRND, PROM1, PROSER2, PTGIS, PTPN12, PTPRB, PTPRG, PTPRR, RAI14, RAMP2, RAPGEF4, RASIP1, RBL1, RECK, RGL2, RHBDL2, ROBO4, RPL11, RPL23, RPL27, RPL38, RPL9, RPS18, RPS19, RPS26, RPS6, RRP8, SBNO2, SCARB1, SCARF1, SCUBE2, SEMA7A, SERPINB9, SGMS1, SGPP2, SH2D3C, SH3GLB1, SHE, SHROOM1, SIGIRR, SIPA1L2, SLC16A1, SLC16A4, SLC19A3, SLC22A8, SLC25A24, SLC30A1, SLC35F2, SLC38A5, SLC3A2, SLC66A2, SLC6A20, SLC6A6, SLC7A1, SLC7A5, SLCO5A1, SMAD1, SMC4, SMPDL3A, SMURF2, SNAI2, SOX17, SOX18, SOX4, SOX7, SP1, SPARC, SPOCK2, SPTBN1, SRCAP, SRGAP1, ST6GALNAC2, ST8SIA4, STAP2, STARD4, STAT1, STK38, STRA6, STT3A, SVIL, TAP1, TAPBPL, TBC1D2, TBX3, TCF7L1, TDRP, TEAD2, TEK, TENT4A, TES, TFRC, TGM2, TIE1, TIMELESS, TJP1, TM4SF1, TMEM184B, TMEM252, TMEM88, TMOD3, TNFSF10, TPD52L1, TPK1, TSPAN18, TTC32, TTR, UNC45B, USHBP1, USP18, VEGFC, VGLL4, VSIG10, VWA1, WFDC1, ZAP70, ZFP69, ZIC3

Column: 42003_2023_4791_MOESM14_ESM.xlsx-Endothelial-HGNCID
Caption: First, multi-gene biomarkers derived from various scRNAseq studies in control human brains54–58 (Supplementary Data **12**)  Supplementary Data 12
Genes (355): A2M, ABCB1, ABCC6, ABCC9, ABHD2, ABLIM1, ACACB, ACER2, ACIN1, ACKR2, ACVRL1, ADAM10, ADAMTS10, ADCY4, ADGRF5, ADGRL4, AKAP13, ALAS1, ANGPTL4, ANKRD23, ANKRD37, ANXA1, APBB2, APCDD1, APLN, APLNR, APOLD1, ARHGAP27, ARHGEF15, ARHGEF5, ARL4A, ASB4, ATP11C, AXIN2, B3GNT2, B4GALT4, BAG3, BCL6B, BSG, BTBD7, C16orf89, C1orf115, C1orf54, CA4, CARD10, CASP7, CAV1, CAVIN1, CAVIN2, CCDC125, CCDC141, CCHCR1, CCM2L, CD2AP, CD34, CD40, CD59, CDC42EP3, CDH5, CDKN2B, CEBPD, CEP85L, CHRNB1, CLDN5, CLEC1A, CLIC6, CMTM8, CNOT6L, COL4A1, COLGALT2, CR1L, CRLF2, CTHRC1, CTNNB1, CTSW, CXCL12, CXCR4, CYYR1, DACH1, DCUN1D3, DEGS2, DENND3, DISP1, DKK2, DOK4, DUSP11, ECE1, EDN1, EDN3, EFR3B, EGFL7, EGFL8, EMCN, ENG, EOGT, EPHB4, ERAP1, ERG, ESAM, ETS2, ETV6, EXOC3L1, FAM114A1, FBLN2, FBLN5, FBXL7, FCGRT, FGD5, FLNB, FLT1, FLT4, FN1, FOXC1, FOXF2, FOXL2, FOXQ1, FYCO1, FZD6, GABPB1, GATA2, GET1, GIMAP1-GIMAP5, GIMAP4, GIMAP8, GNG11, GOLIM4, GPCPD1, GPR4, GPX7, GRK5, H4C2, HBB, HEG1, HILPDA, HIPK3, HLA-A, HMBOX1, HMCN1, HMGCS2, HSPA12B, HTRA3, ICAM1, ICAM2, IER5L, IFI27, IFIT1B, IFITM1, IFNAR1, IGF1R, IGFBP3, IGFBP7, IL1R1, IL2RG, IL6, INPP1, INSR, IRF9, ISYNA1, ITGA1, ITIH5, ITM2A, ITPR3, ITPRIP, KANK3, KANK4, KCNE3, KCNQ1, KCP, KCTD10, KDR, KIF23, KIF26A, KIF5B, KITLG, KLF11, KLF3, KLHL5, LAMA4, LAMB1, LATS2, LAYN, LEF1, LMBR1L, LNX2, LRCH1, LRRC8C, LSR, LTBP4, LUZP1, LY75, MAN2A1, MAOA, MAP3K3, MAP4K2, MECOM, MEGF6, MEOX1, MICB, MIDN, MKNK2, MMRN2, MNMIP1, MOSPD1, MSX1, MXD4, MYCT1, MYL12A, N4BP3, NAMPT, NASP, NIBAN1, NMI, NOMO1, NOMO2, NOMO3, NOSTRIN, NOXO1, PABPC1, PALMD, PCDH1, PCDH12, PEAR1, PECAM1, PELO, PGGT1B, PGLYRP1, PGM1, PGM5, PIEZO2, PIK3R6, PIR, PKN3, PLP2, PLTP, PLXND1, POLL, PPFIBP1, PRKD2, PRND, PROM1, PROSER2, PTGIS, PTPN12, PTPRB, PTPRG, PTPRR, RAI14, RAMP2, RAPGEF4, RASIP1, RBL1, RECK, RGL2, RHBDL2, ROBO4, RPL11, RPL23, RPL27, RPL38, RPL9, RPS18, RPS19, RPS26, RPS6, RRP8, SBNO2, SCARB1, SCARF1, SCUBE2, SEMA7A, SERPINB9, SGMS1, SGPP2, SH2D3C, SH3GLB1, SHE, SHROOM1, SIGIRR, SIPA1L2, SLC16A1, SLC16A4, SLC19A3, SLC22A8, SLC25A24, SLC30A1, SLC35F2, SLC38A5, SLC3A2, SLC66A2, SLC6A20, SLC6A6, SLC7A1, SLC7A5, SLCO5A1, SMAD1, SMC4, SMPDL3A, SMURF2, SNAI2, SOX17, SOX18, SOX4, SOX7, SP1, SPARC, SPOCK2, SPTBN1, SRCAP, SRGAP1, ST6GALNAC2, ST8SIA4, STAP2, STARD4, STAT1, STK38, STRA6, STT3A, SVIL, TAP1, TAPBPL, TBC1D2, TBX3, TCF7L1, TDRP, TEAD2, TEK, TENT4A, TES, TFRC, TGM2, TIE1, TIMELESS, TJP1, TM4SF1, TMEM184B, TMEM252, TMEM88, TMOD3, TNFSF10, TPD52L1, TPK1, TSPAN18, TTC32, TTR, UNC45B, USHBP1, USP18, VEGFC, VGLL4, VSIG10, VWA1, WFDC1, ZAP70, ZFP69, ZIC3

Column: 42003_2023_4791_MOESM14_ESM.xlsx-Microglial-Symbol
Caption: First, multi-gene biomarkers derived from various scRNAseq studies in control human brains54–58 (Supplementary Data **12**)  Supplementary Data 12
Genes (395): ABCA9, ABCC3, ABHD15, ADA, ADAM33, ADCY7, ADRB2, AGO4, AHR, AIF1, AIM2, ALOX5, ALOX5AP, AMDHD2, ANGPTL7, AP1B1, APAF1, APOBEC1, ARHGAP11A, ARHGAP17, ARHGAP19, ARHGAP30, ARHGAP4, ARRB2, ARSB, B2M, BATF, BATF3, BCL2A1, BID, BIN2, BLNK, BLVRA, BLVRB, BMP2, BSG, BTK, C19orf38, C1QA, C1QB, C1QC, C3, C3AR1, C5AR1, CAMK1, CAPN3, CASP1, CASP4, CASS4, CCDC88B, CCDC9, CCL13, CCL2, CCL24, CCL3, CCL3L3, CCL4, CCR1, CCR5, CCR7, CCRL2, CD14, CD163, CD200R1, CD300A, CD36, CD37, CD48, CD53, CD68, CD74, CD83, CD84, CD86, CEBPA, CENPF, CFP, CH25H, CLCN5, CLEC10A, CLEC4A, CLEC5A, CLEC6A, COTL1, CRADD, CREG1, CRYL1, CSF1R, CSF3R, CSK, CST3, CTSB, CTSC, CTSD, CTSS, CTSZ, CX3CR1, CXCL10, CXCL16, CXCL2, CXCL3, CYBB, CYSLTR1, CYTH4, DAB2, DAZAP2, DCLRE1C, DENND1B, DENND1C, DHDH, DHRS9, DNASE2, DOCK2, DOCK8, DRAM1, DSE, DSN1, DTX2, EBI3, EGR2, EHD1, EHD4, EML3, EPSTI1, ETHE1, EVI2B, F13A1, FAU, FBXW4, FCER1G, FCGR1A, FCGR2A, FCGR2B, FCGR3A, FERMT3, FGD2, FMO5, FNDC3A, FNIP2, FOLR2, FRRS1, FTL, GALNT12, GDF15, GDPD3, GINS2, GMFG, GNA15, GNPDA1, GNS, GPR160, GPR183, GPR34, GPR65, GPR84, GPX3, GRN, H2AC16, H2BC18, H3C7, HAVCR2, HCK, HCLS1, HEXA, HEXB, HK2, HK3, HLA-A, HLA-DQA1, HLA-DRA, HMOX1, HPGD, HPGDS, HPS3, HVCN1, ICAM1, IER5, IFI16, IGSF6, IKZF1, IL10RA, IL16, IL18BP, IL1A, IL1B, IL4R, INPP5D, IRAG2, IRAK4, IRF5, IRF8, ITGAM, ITGAX, ITGB2, ITSN1, JMJD1C, KDM2B, KHK, LAG3, LAIR1, LAPTM5, LAT2, LCP1, LCP2, LGALS9B, LGMN, LILRA5, LILRB3, LILRB4, LPXN, LRP6, LRRC25, LY86, LY96, LYL1, LYVE1, LYZ, MAF, MAML1, MAN1C1, MAN2B1, MAP3K14, MAPKAPK2, MASP2, MBNL1, MCFD2, MFSD1, MIDEAS, MKI67, MKNK1, MLXIPL, MOCOS, MPEG1, MPP1, MRC1, MS4A6A, MS4A7, MSR1, MTR, MYO1F, NAGPA, NCF1, NCF2, NCF4, NCKAP1L, NCOA3, NDST2, NFAM1, NFATC2, NFKBID, NFXL1, NHLRC3, NINJ1, NLRP3, NPL, NRROS, NUAK2, OLFM3, OLR1, ORAI1, OSBPL11, OSM, P2RX4, P2RX7, P2RY12, P2RY13, P2RY6, PACSIN2, PAOX, PARVG, PDE3B, PF4, PGAP6, PIK3CD, PIK3CG, PIK3R5, PKN1, PLA2G15, PLAGL2, PLAU, PLCG2, PLD4, PLEK, PLOD1, PLTP, PMF1, PMF1-BGLAP, PNRC1, POLA1, PPCDC, PRMT2IP, PTAFR, PTPN18, PTPN6, PTPRC, PXN, PYCARD, PYROXD2, RAB32, RAB39A, RAB3IL1, RAB43, RAB8B, RAC2, RAD51AP1, RBPJ, RCAN1, REL, RENBP, RGS1, RGS10, RGS2, RHOH, RILPL2, RNASEL, RNF19B, RPL35A, RRP1B, RUNX1, SASH3, SCEL, SCPEP1, SELPLG, SERPINB8, SGPL1, SGSH, SH2B2, SH2B3, SH3BP1, SHCBP1, SIRPA, SKAP2, SLA, SLAMF8, SLAMF9, SLC15A3, SLC16A6, SLC2A5, SLC37A2, SLC38A6, SLC7A7, SLC9A9, SNX2, SNX5, SP110, SPI1, SPIDR, SRGAP2, SSH2, STAB1, STAG3, STK3, SUSD1, SUSD3, SYK, TAGAP, TASL, TBXAS1, TCN2, TFEC, TGFB1, TGFBI, TGFBR1, TIPE2, TLN2, TLR2, TLR7, TMCO4, TMEM106A, TMEM119, TMEM86A, TNF, TNFRSF11A, TNFRSF12A, TNFRSF1B, TREM2, TRIM21, TSLP, TUBB6, TUFT1, TWF1, TYMS, TYROBP, UAP1L1, UGT1A3, UNC93B1, VAV1, VCAN, WDFY4, WSB1, WWP1, ZC3H12C, ZNF274, ZNF710, ZSWIM6

Column: 42003_2023_4791_MOESM14_ESM.xlsx-Microglial-EnsembleID
Caption: First, multi-gene biomarkers derived from various scRNAseq studies in control human brains54–58 (Supplementary Data **12**)  Supplementary Data 12
Genes (393): ABCA9, ABCC3, ABHD15, ADA, ADAM33, ADCY7, ADRB2, AGO4, AHR, AIF1, AIM2, ALOX5, ALOX5AP, AMDHD2, ANGPTL7, AP1B1, APAF1, APOBEC1, ARHGAP11A, ARHGAP17, ARHGAP19, ARHGAP30, ARHGAP4, ARRB2, ARSB, B2M, BATF, BATF3, BCL2A1, BID, BIN2, BLNK, BLVRA, BLVRB, BMP2, BSG, BTK, C19orf38, C1QA, C1QB, C1QC, C3, C3AR1, C5AR1, CAMK1, CAPN3, CASP1, CASP4, CASS4, CCDC88B, CCDC9, CCL13, CCL2, CCL24, CCL3, CCL3L3, CCL4, CCR1, CCR5, CCR7, CCRL2, CD14, CD163, CD200R1, CD300A, CD36, CD37, CD48, CD53, CD68, CD74, CD83, CD84, CD86, CEBPA, CENPF, CFP, CH25H, CLCN5, CLEC10A, CLEC4A, CLEC5A, CLEC6A, COTL1, CRADD, CREG1, CRYL1, CSF1R, CSF3R, CSK, CST3, CTSB, CTSC, CTSD, CTSS, CTSZ, CX3CR1, CXCL10, CXCL16, CXCL2, CXCL3, CYBB, CYSLTR1, CYTH4, DAB2, DAZAP2, DCLRE1C, DENND1B, DENND1C, DHDH, DHRS9, DNASE2, DOCK2, DOCK8, DRAM1, DSE, DSN1, DTX2, EBI3, EGR2, EHD1, EHD4, EML3, EPSTI1, ETHE1, EVI2B, F13A1, FAU, FBXW4, FCER1G, FCGR1A, FCGR2A, FCGR2B, FCGR3A, FERMT3, FGD2, FMO5, FNDC3A, FNIP2, FOLR2, FRRS1, FTL, GALNT12, GDF15, GDPD3, GINS2, GMFG, GNA15, GNPDA1, GNS, GPR160, GPR183, GPR34, GPR65, GPR84, GPX3, GRN, H2AC16, H2BC18, H3C7, HAVCR2, HCK, HCLS1, HEXA, HEXB, HLA-A, HLA-DQA1, HLA-DRA, HMOX1, HOOK3, HPGD, HPGDS, HPS3, HVCN1, ICAM1, IER5, IFI16, IGSF6, IKZF1, IL10RA, IL16, IL18BP, IL1A, IL1B, IL4R, INPP5D, IRAG2, IRAK4, IRF5, IRF8, ITGAM, ITGAX, ITGB2, ITSN1, JMJD1C, KDM2B, KHK, KIF2A, LAG3, LAIR1, LAPTM5, LCP2, LGALS9B, LGMN, LILRA5, LILRB3, LILRB4, LPXN, LRP6, LRRC25, LY86, LY96, LYL1, LYVE1, LYZ, MAF, MAML1, MAN1C1, MAN2B1, MAP3K14, MAPKAPK2, MASP2, MBNL1, MCFD2, MFSD1, MIDEAS, MKI67, MKNK1, MLXIPL, MOCOS, MPEG1, MPP1, MRC1, MS4A6A, MS4A7, MSR1, MTR, MYO1F, NAGPA, NCF1, NCF2, NCF4, NCKAP1L, NCOA3, NDST2, NFAM1, NFATC2, NFKBID, NFXL1, NHLRC3, NINJ1, NLRP3, NPL, NRROS, NUAK2, OLFM3, OLR1, OSBPL11, OSM, P2RX4, P2RX7, P2RY12, P2RY13, P2RY6, PACSIN2, PAOX, PARVG, PDE3B, PF4, PGAP6, PIK3CD, PIK3CG, PIK3R5, PKN1, PLA2G15, PLAGL2, PLAU, PLCG2, PLD4, PLEK, PLOD1, PLTP, PMF1, PMF1-BGLAP, PNRC1, POLA1, PPCDC, PRMT2IP, PTAFR, PTPN18, PTPN6, PTPRC, PXN, PYCARD, PYROXD2, RAB32, RAB39A, RAB3IL1, RAB43, RAB8B, RAC2, RAD51AP1, RBPJ, RCAN1, REL, RENBP, RGS1, RGS10, RGS2, RHOH, RILPL2, RNASEL, RNF19B, RPL35A, RRP1B, RUNX1, SASH3, SCEL, SCPEP1, SELPLG, SERPINB8, SGPL1, SGSH, SH2B2, SH2B3, SH3BP1, SHCBP1, SIRPA, SKAP2, SLA, SLAMF8, SLAMF9, SLC15A3, SLC16A6, SLC2A5, SLC37A2, SLC38A6, SLC7A7, SLC7A8, SLC9A9, SNX2, SNX5, SP110, SPI1, SPIDR, SRGAP3, SSH2, STAB1, STAG3, STK24, SUSD1, SUSD3, SYK, TAGAP, TASL, TBXAS1, TCN2, TFEC, TGFB1, TGFBI, TGFBR1, TIPE2, TLN2, TLR2, TLR7, TMCO4, TMEM106A, TMEM119, TMEM86A, TNF, TNFRSF11A, TNFRSF12A, TNFRSF1B, TOX4, TREM2, TRIM21, TSLP, TUBB6, TUFT1, TWF1, TYMS, TYROBP, UAP1L1, UNC93B1, VAV1, VCAN, WDFY4, WSB1, WWP1, ZC3H12C, ZNF274, ZNF710, ZSWIM6
